Source: Rummagene, which extracts columns of genes from supplementary tables. Genes are given as human symbols even where the study used another organism, and not in the table's order.

Genes (57): AP3S1, ARPC5, TMEM35B, POLR3E, S100A1, CHN1, IRF2, ZNF853, RGS2, RBM42, MARCKS, TRMT2A, RPS21, HMGN2, MRC1, TMT1A, PAM16, BAG6, LY96, TNIP1, ABCB4, CST3, PGRMC1, LAIR1, RNF31, TOMM40, RUNX2, IPO13, ZNF865, CHSY1, PDGFD, ZNF358, CDON, STAMBPL1, ATP6AP2, EEF1A1, CSRNP3, KCNJ11, C1S, ADAMTS9, PLAGL1, RNF123, HSF4, GPS2, KIAA2013, ANXA2, B2M, IRF2BP1, MYD88, DNAJB6, LPAR6, HACD4, GPM6B, COL6A1, VCAN, BACE2, PVALB
Column: Data_sheet_4.pdf-7-CD14

Paper: PMC13619489
